Paper: PMC9309806
Source: Rummagene, which extracts columns of genes from supplementary tables. Genes are given as human symbols even where the study used another organism, and not in the table's order.

Column: fphar-13-915822.nxml--Gene
Caption: in non-smokers (dominant model: p = 0.043, OR = 0.43, 95% CI = 0.19–0.97) (**Table 6**)  Stratification analyses of association between the four polymorphisms and OS in lung cancer patientsOR (95%CI)TNFRSF1AXRCC3XPCFASN
Genes (19): BRCA1, BRCA2, ERCC1, ERCC2, ERCC4, ERCC6, FASN, MAD2L2, NFKB1, NFKBIA, POLH, RAD51, RAD52, TNF, TNFRSF1A, TNFRSF1B, XPC, XRCC1, XRCC3
